Paper: PMC10899210 (part 14 of 25)
Source: Rummagene, which extracts columns of genes from supplementary tables. Genes are given as human symbols even where the study used another organism, and not in the table's order.

Column: 41537_2024_439_MOESM2_ESM.xlsx-Supplementary_Data_File_S8-Unnamed_948
Genes (31): ADAM17, ATP5MGL, BCAR1, BCAS4, CDC25C, COX7A1, CPNE7, DIPK1C, DPYSL4, GOLT1A, INTS14, LRP8, MAPT, MINDY2, NELFE, OLIG2, PGAP4, REC8, RGMA, RIMS2, SEC61A2, SPATC1L, ST3GAL5, SYT7, TBP, TIMM29, TINF2, UBASH3B, UBE2NL, ZBED8, ZKSCAN1

Column: 41537_2024_439_MOESM2_ESM.xlsx-Supplementary_Data_File_S8-Unnamed_949
Genes (29): ARL17A, C3orf62, CAMKK1, CLMP, ECHDC2, FAHD2B, FAM222B, FAM81A, HAUS2, KCNC4, KIFBP, MAST1, NCKIPSD, NRARP, NT5C3A, PLEKHH1, PLEKHO1, PRSS3, RAB34, RNF2, SEMA3F, SKAP2, SOX10, TBC1D30, TNC, USP54, UTP11, VIP, ZBED8

Column: 41537_2024_439_MOESM2_ESM.xlsx-Supplementary_Data_File_S8-Unnamed_950
Genes (27): ACAT2, AK5, ALDH1L1, CEP170B, EIPR1, GPX8, GRIA2, IQCB1, KCNJ3, MAP6D1, ME1, MOG, NFYB, NQO1, PCED1A, PLPPR3, PLXNA4, RASSF2, RSRP1, SIRPA, SLC29A2, SLC44A5, SPIC, TLX3, UAP1L1, VGF, ZNF248

Column: 41537_2024_439_MOESM2_ESM.xlsx-Supplementary_Data_File_S8-Unnamed_951
Genes (23): AOC3, CCDC88C, GARNL3, GLRB, HCN3, INAFM1, KCNE5, LILRB2, MAPK4, MGAT5, NACAD, NEU1, NFYC, NRARP, NRIP3, NTM, PXDN, RAD18, RNF208, SNCB, TJP1, TMEM47, VIP

Column: 41537_2024_439_MOESM2_ESM.xlsx-Supplementary_Data_File_S8-Unnamed_952
Genes (28): ARNT2, CCDC88C, CDH5, CNTN2, DNAJA3, DPYSL4, EHD2, EMC1, EMC9, ERBB2, ETFRF1, FBLL1, KIF18A, KLHDC9, L3MBTL4, MAPK4, MCRIP2, PPARG, PTX3, RAB3IP, RBFOX1, REEP1, RPH3A, SCUBE1, SLC6A12, SMAD9, TMEM120B, TRIP13

Column: 41537_2024_439_MOESM2_ESM.xlsx-Supplementary_Data_File_S8-Unnamed_953
Genes (27): ASIC3, BABAM2, CALR3, CDPF1, CIITA, CSTB, EPHA4, EPS8, ERRFI1, FAM131B, GON7, H2AC8, LRP8, PABPC4, PDE4D, PEG3, RAMP1, REEP6, RIN1, SORCS1, SPDL1, SPX, SRPRA, THEM6, TNFRSF6B, TRAPPC11, TTR

Column: 41537_2024_439_MOESM2_ESM.xlsx-Supplementary_Data_File_S8-Unnamed_954
Genes (27): ABHD17A, ARF4, CES4A, COA4, COBL, DNAJB2, EHD2, FAM229B, FRRS1L, FSD1, FZD3, GABRG2, GSDMB, HEY1, HPF1, LGMN, MAGEE1, MPP2, MRM2, NID1, NSG1, NT5C3A, OGT, PYGO1, REEP6, RPP21, USP54

Column: 41537_2024_439_MOESM2_ESM.xlsx-Supplementary_Data_File_S8-Unnamed_955
Genes (22): ADGRL1, ANGPTL4, CASKIN2, DLG2, FOXM1, KCNJ8, KMT5A, LDB2, LRP8, MMP14, NCOA4, PGAM1, PLXNB1, PPP1R3F, SEMA3A, SF3A1, SRARP, STUM, TMEM200B, TRIM46, TUG1, ZNF853

Column: 41537_2024_439_MOESM2_ESM.xlsx-Supplementary_Data_File_S8-Unnamed_957
Genes (27): ASB1, BUD23, C1QTNF4, CCDC3, CLK1, CUL4A, FABP7, GGT5, HACD2, HMMR, IL17RB, JCAD, JRK, KCNIP4, KMT5A, LIMS2, LRRC17, MAPK4, MCUB, MINDY3, NTM, PIM2, PODXL, ST3GAL4, UTP14C, YPEL3, ZEB1

Column: 41537_2024_439_MOESM2_ESM.xlsx-Supplementary_Data_File_S8-Unnamed_958
Genes (27): BLOC1S4, BRIP1, BRSK2, C2CD5, CDH11, CDH2, DAB2IP, DNM3, DRAP1, EIF2AK3, FAM13C, FAM222B, GCN1, GRK2, HAS3, IGSF21, ISYNA1, IZUMO4, LAMB2, NFKBIA, PDGFRA, PIP4P2, PRKCA, SOHLH1, SRA1, TIGAR, UBE2E2

Column: 41537_2024_439_MOESM2_ESM.xlsx-Supplementary_Data_File_S8-Unnamed_959
Genes (26): ARHGAP39, C2orf80, C6orf118, CASKIN2, CDO1, CLSPN, FLOT1, GCN1, KCTD1, KPNB1, LANCL2, LDHD, MIGA2, NCOR2, PCDHAC1, PCNX4, PLEKHA6, PPP1R10, RUBCN, SH3GL3, SMIM8, SMOX, TLE5, TPPP3, WASHC5, XPO5

Column: 41537_2024_439_MOESM2_ESM.xlsx-Supplementary_Data_File_S8-Unnamed_960
Genes (30): ADH4, ASAP3, CASKIN2, CD276, CELSR2, COBL, CYP27A1, DPF1, FRMD3, MINDY2, NQO1, OTUB1, PADI2, PCDH7, PCDH9, PHRF1, PNMA3, PRKACB, PRKDC, REPS2, RPP25L, SCN4B, SEMA3B, SLC29A4, SLC68A1, SNAP91, TAF6, THNSL1, TOMM70, VAMP1

Column: 41537_2024_439_MOESM2_ESM.xlsx-Supplementary_Data_File_S8-Unnamed_961
Genes (23): ATAT1, CPTP, CSNK2A1, FABP3, GSKIP, LDAH, MSH2, MTCH1, POU3F3, PRKCA, REPS2, RPL39L, RSPH3, SCG2, SEC14L5, SRGN, STAT6, STOX1, TBC1D30, TMEM255A, TRAPPC11, TSPAN15, ZEB1

Column: 41537_2024_439_MOESM2_ESM.xlsx-Supplementary_Data_File_S8-Unnamed_962
Genes (25): ADCY6, APEX1, BARHL1, BICRAL, CCDC174, CMTM6, COL23A1, DGAT1, FAM181B, FBXL2, GALNT17, GMPS, JRK, KLHDC9, MAP6D1, PLEKHA6, RAB23, RD3, RNF157, SLC18B1, SMARCC1, STK16, TMOD1, TSPAN18, WAPL

Column: 41537_2024_439_MOESM2_ESM.xlsx-Supplementary_Data_File_S8-Unnamed_963
Genes (27): AIF1, AP1S2, ATP5MGL, C2CD5, CCDC174, CHI3L1, CNEP1R1, DGAT1, GPR17, HAS3, LAMB2, LFNG, NDUFA9, NPTX2, PRKAR2A, SGCE, SLC25A12, SLC2A3, SMO, SRCIN1, STUM, TMOD1, TRIM28, TSPAN5, WASHC3, XYLT1, ZC3H14

Column: 41537_2024_439_MOESM2_ESM.xlsx-Supplementary_Data_File_S8-Unnamed_964
Genes (23): ALDH7A1, ARFGEF2, C2orf15, CCDC92, CNMD, CYB5R2, ECHDC2, FBXO41, GRIA3, HIGD1B, HLA-DRB1, ICAM5, KCNQ2, LIFR, MBOAT2, MED23, MPI, NEK4, PPP1R35, PYM1, SASH1, SGCB, SLC25A4

Column: 41537_2024_439_MOESM2_ESM.xlsx-Supplementary_Data_File_S8-Unnamed_965
Genes (25): ANKS6, ARPP21, CCAR2, CDC7, CES4A, COPG2, EMC1, ENOX1, GAREM2, GSTM3, HDGFL2, KIF11, MCAM, MOSMO, NQO1, PAK6, PDCD6, PNMT, PPP1R3C, RAB9B, RPL28, RSPH10B2, SCARB1, SMOC1, TAF9

Column: 41537_2024_439_MOESM2_ESM.xlsx-Supplementary_Data_File_S8-Unnamed_966
Genes (27): ACKR3, AXIN2, BAIAP2, CACHD1, CACNA1H, CENATAC, CTSL, DAXX, EHD3, FAF2, FKBP9, HSD17B14, KLK11, MIEF2, NLGN3, NUDT12, PKDCC, PRC1, PRKAR1B, PRKCZ, RASD2, SLC4A4, SUN5, TRUB2, UNC80, YAP1, ZNF610

Column: 41537_2024_439_MOESM2_ESM.xlsx-Supplementary_Data_File_S8-Unnamed_967
Genes (30): ABTB2, AIF1, ATP8A1, CDK11B, CDK7, CIDEB, CLCN6, CLDN20, CLDN9, CPLX2, CPTP, DYNLT2B, EML1, FAM13C, GEMIN5, INKA1, KLF15, LYPD1, NEFH, NINL, NPPA, OXLD1, PCDHGB2, PIK3CD, SCG2, STK39, UNC13C, USP2, UTP14C, XRCC6

Column: 41537_2024_439_MOESM2_ESM.xlsx-Supplementary_Data_File_S8-Unnamed_968
Genes (26): ABI2, ARHGAP44, ASS1, C1QL1, CNEP1R1, COA4, COL7A1, DENND6B, FGFBP2, GDPD2, HEATR6, LASP1, LUM, NTM, NUTM2E, PRKCZ, RAB21, RGL1, SCUBE1, SLC3A1, SURF6, TCEAL5, TESC, UNC5B, WFS1, XXYLT1

Column: 41537_2024_439_MOESM2_ESM.xlsx-Supplementary_Data_File_S8-Unnamed_971
Genes (24): C6, CD22, CTSL, EMC1, EPHB6, EPRS1, FERMT2, FGF13, GNA14, HNRNPLL, KCNC4, KCNK2, LANCL2, MYRF, NLK, OXSM, PAK6, PMP2, SDCBP2, SLC25A27, SNX32, TLE2, TRNP1, TUBG1

Column: 41537_2024_439_MOESM2_ESM.xlsx-Supplementary_Data_File_S8-Unnamed_972
Genes (25): AK5, AKR7A2, ANAPC15, AVPI1, CRH, EXOC2, FBXO16, FKBP1B, GFRA2, GNG4, LONRF2, LRATD1, MCTP2, PAGR1, PODXL, PXYLP1, SCARB1, SERPINA3, SMAD9, SPHK2, SPR, TF, TGM2, TRIQK, VAT1L

Column: 41537_2024_439_MOESM2_ESM.xlsx-Supplementary_Data_File_S8-Unnamed_973
Genes (24): AZGP1, CES4A, CLCN6, DCAF1, DDX6, FAM151A, GPR158, HDAC6, HNF1A, KANSL3, KLHDC9, MICU2, MTCL3, NEU1, NINL, PHRF1, PTPN13, RBP4, RHPN1, STON1-GTF2A1L, STUM, TENM4, TLE2, TXN

Column: 41537_2024_439_MOESM2_ESM.xlsx-Supplementary_Data_File_S8-Unnamed_974
Genes (32): AMN, AXIN2, CALD1, CAMK1D, CBX2, CENPW, CFAP97, CHRM1, ENTREP3, GMEB1, HSF4, LRFN3, MAGI3, MAP7D2, MCEE, MGAT3, NECTIN2, NOS2, PDZRN3, PEX5L, PLPP6, PLXNA1, RSPH9, S100A1, SHC2, SLC35F1, ST13, TNKS, UNC13A, UQCC3, ZNF462, ZNF711

Column: 41537_2024_439_MOESM2_ESM.xlsx-Supplementary_Data_File_S8-Unnamed_975
Genes (23): BDH1, CCND2, CELSR2, DGAT1, EEF1A1, LGI4, LRRC4, MAP6, MARK1, MDFI, PTPRF, RHEBL1, RHOBTB1, RIMS3, RPL39L, S1PR5, SEMA6D, SHCBP1, STAU1, TBC1D30, TUBA3C, VSIR, VXN

Column: 41537_2024_439_MOESM2_ESM.xlsx-Supplementary_Data_File_S8-Unnamed_976
Genes (31): AK5, ASTN1, BABAM2, CAPZA1, CDKN2D, CDS1, CNOT11, CSRP2, DNAH14, DNM3, DPF1, EMX2, GTF2IRD1, LRWD1, MRGBP, NCAPH2, NMI, NSMF, PALD1, PCDH10, PDGFRB, PYGO1, RAD51AP1, S100A9, SMYD2, SPHK2, STK39, TDRP, THAP12, TSR1, TUBA8

Column: 41537_2024_439_MOESM2_ESM.xlsx-Supplementary_Data_File_S8-Unnamed_977
Genes (27): ACTL6A, ASTN2, ATP5MGL, C1orf21, CABP1, CACYBP, CADM2, CBARP, CDIN1, DRC5, EPS8, FAF1, GRAMD2B, HDAC11, KLK7, MAOA, MEIS3, MICU3, NECTIN1, PLPPR5, RAG2, RBPJL, RHOBTB2, SELENOP, TIPE1, TMEM230, UST

Column: 41537_2024_439_MOESM2_ESM.xlsx-Supplementary_Data_File_S8-Unnamed_978
Genes (28): CFAP97, CIDEB, DLGAP3, DZIP1, ECSCR, EPHB1, ETNK2, GPSM1, HSF4, IL13RA1, KIF3A, LAMB2, LIMS2, LINGO2, NUDCD3, PLCD3, RASSF2, RGMA, RPP25, SEC14L5, SEC31A, SHC2, SLC67A1, SLC8A1, STK39, STX1A, TESC, ZCCHC14

Column: 41537_2024_439_MOESM2_ESM.xlsx-Supplementary_Data_File_S8-Unnamed_979
Genes (26): CACTIN, CDO1, CNRIP1, CNTN1, CYP4F2, DZIP1, EFEMP1, EFNB1, EMC1, FZD3, GJB5, GRAMD2B, HELLS, LPIN2, MAD2L1, PLPPR3, PPP1R16A, PRMT5, PRPF4, RAB28, RASGRP1, SAYSD1, TOX2, TPX2, TRAPPC11, WAPL

Column: 41537_2024_439_MOESM2_ESM.xlsx-Supplementary_Data_File_S8-Unnamed_980
Genes (26): CES4A, CLCN4, ELP6, EMC1, FOXH1, GOLGA7B, GRK3, HES4, INHBB, KLK5, MFSD2A, MMP14, NCOR2, NEO1, PHACTR3, PLCH2, PRTFDC1, SGF29, SHC2, SLC52A2, ST3GAL6, STAM2, TINF2, TTI1, TXK, ZDHHC11B

Column: 41537_2024_439_MOESM2_ESM.xlsx-Supplementary_Data_File_S8-Unnamed_981
Genes (27): ACTL6B, BCHE, CDHR1, ERRFI1, FER, FIRRM, GALNT15, GALNT18, KNOP1, LMO7, LRFN3, MAOA, NACAD, NRXN1, PLEKHO1, PPP1R9A, PSMD11, RPP25, RTN4RL2, SPATC1L, SPOCK3, SRGAP1, SULT1E1, TXLNB, UBQLN4, VWA5B2, ZFYVE9

Column: 41537_2024_439_MOESM2_ESM.xlsx-Supplementary_Data_File_S8-Unnamed_982
Genes (30): ACSS2, ARHGEF10L, B4GALNT1, CKAP5, COX7A1, DIO2, EMID1, EPS8, FAM241B, FITM1, FZD3, GCNT2, GON7, HLA-DRB1, JRK, LSM2, MAGEE1, NOMO1, PLGRKT, PORCN, PRODH, RAB33A, RAD54L, SLC35F6, SMIM8, SNORC, SNTA1, TNFAIP1, TTR, TYRP1

Column: 41537_2024_439_MOESM2_ESM.xlsx-Supplementary_Data_File_S8-Unnamed_983
Genes (28): ACP1, AREL1, CA10, CADM1, CDH5, CNTN2, COP1, CORO6, DDR1, EPS8, FRMD3, IRGC, JAM2, KCNK1, KIRREL1, NLGN4X, PELI3, PFDN4, PLEKHH3, PPP1R3F, PRPF8, PRTFDC1, SLC9B2, STAP2, TLNRD1, TNNT1, TUSC3, ZNF610

Column: 41537_2024_439_MOESM2_ESM.xlsx-Supplementary_Data_File_S8-Unnamed_984
Genes (25): ADCY2, ALDH1B1, CD247, CHKB, CKMT1B, DENND6B, EHD3, FANCA, FHIP2B, GRIA4, GSKIP, KLHL42, ME1, MGP, MRGBP, MYO1D, PODXL, PRXL2B, RTP5, SMIM8, SSX2IP, STXBP6, TSPAN5, UNC13A, USP22

Column: 41537_2024_439_MOESM2_ESM.xlsx-Supplementary_Data_File_S8-Unnamed_985
Genes (30): AGTR2, BORA, CACTIN, CELSR2, CHI3L1, CRYZ, EBF4, EMID1, GRIK5, HNRNPA1L2, IPO13, LRP4, MARF1, NBPF1, NLGN4X, PAQR8, PSMB10, REPS2, RTKN, SELENON, SLC25A12, SMO, SQLE, SUPT20H, TGM2, TMEM175, TUBA4A, TULP4, UBE4B, UTP14C

Column: 41537_2024_439_MOESM2_ESM.xlsx-Supplementary_Data_File_S8-Unnamed_986
Genes (24): ABCA2, AMHR2, ARHGEF6, ATL3, CCDC88C, DTD2, ELP6, FAM131B, GPRIN1, HEATR1, HNRNPL, MCAM, MEIS2, NCAN, OXLD1, PCOLCE, PRSS3, RAB11FIP5, RSRP1, SASH1, SCNN1D, ST3GAL4, TINF2, TUSC3

Column: 41537_2024_439_MOESM2_ESM.xlsx-Supplementary_Data_File_S8-Unnamed_988
Genes (23): ACBD7, ATP2A3, CDK19, CLGN, ELFN2, H2AC8, HSPB1, INAFM2, LGI1, LRP8, NCOA2, OXLD1, PATJ, PLS3, PPP1R3F, PPT2, SH3BGR, SIK3, SLC24A2, SREBF2, TOX, TRUB2, WASHC3

Column: 41537_2024_439_MOESM2_ESM.xlsx-Supplementary_Data_File_S8-Unnamed_989
Genes (25): ACAT2, ACBD7, ARHGEF25, BSN, C1QL2, CACHD1, DIPK1A, EDNRB, GRIA3, GSKIP, HAS3, HIKESHI, LZTS1, NNAT, NR2C2, OPA3, PRXL2A, RASSF2, SPINDOC, TMEM236, TMSB4X, TNC, TRIM17, UHRF2, ZNF248

Column: 41537_2024_439_MOESM2_ESM.xlsx-Supplementary_Data_File_S8-Unnamed_990
Genes (27): ATP5MGL, CACTIN, CDC25B, DAGLA, EIF5A, FBXL15, GPR162, KCNMB4, KIZ, LYPD1, MAP2K2, MICU2, PLEKHA6, PLS3, PPP1R3E, PXYLP1, RIPOR2, ROR1, SLC2A1, SLN, TIGAR, TPX2, TRAF6, TRAPPC11, VARS2, WDCP, XXYLT1

Column: 41537_2024_439_MOESM2_ESM.xlsx-Supplementary_Data_File_S8-Unnamed_991
Genes (25): ARL17A, BMP7, C1QBP, DTX1, EPB41L1, GLS2, GNG4, HSD17B14, KCTD1, KLHL20, KLK9, LPAR1, MICAL2, MYO7A, NAXD, PAQR4, PENK, PNMA8B, RAMACL, S100A7, SESN3, TRIM26, TSLIG3C, ZBED8, ZNF598

Column: 41537_2024_439_MOESM2_ESM.xlsx-Supplementary_Data_File_S8-Unnamed_992
Genes (29): AMER3, CYP46A1, DCAF1, EMC1, FAM241B, FBLL1, FNDC5, GALNT16, GRIK5, HSD11B1L, JAGN1, KCNK2, KCTD1, KIRREL1, LRP2, MAP3K12, ME1, MYH11, NPY, OLIG1, PPARG, RTKN, SH3BP4, SMAD1, SMIM8, TNFRSF6B, TOP2A, UNC13C, WNK3

Column: 41537_2024_439_MOESM2_ESM.xlsx-Supplementary_Data_File_S8-Unnamed_993
Genes (24): BOK, CACUL1, CHGB, DIPK1B, EIF4EBP1, GPR137B, INAFM2, KNOP1, KPNA4, LOX, LRP8, MAP7D2, MAPKAPK5, OPALIN, PPP2R3A, PTPRF, RESF1, RNF130, RNF144A, SEZ6L, SMARCA1, STARD10, STK32B, TRNP1

Column: 41537_2024_439_MOESM2_ESM.xlsx-Supplementary_Data_File_S8-Unnamed_994
Genes (28): ADRA1A, BMP7, CACNA1A, CACNA1H, CLDN11, DNA2, DTNB, EMC1, ERBIN, FAM222B, FBXL16, GALNT18, GON7, HSD17B14, INKA1, MAB21L2, MARF1, NRIP3, OR8B8, PEG10, PLCD1, PLGRKT, PSD3, RARRES2, SHANK3, TMEM263, TNFSF11, TNIK

Column: 41537_2024_439_MOESM2_ESM.xlsx-Supplementary_Data_File_S8-Unnamed_995
Genes (26): ACKR3, CPTP, DIRAS2, ELFN2, GLRB, KCNK2, KIF18B, LAMB2, LNX2, LPIN2, NPY1R, NR2E1, ODF2, PPHLN1, PTPN14, PTPRD, RBFOX2, RETREG1, RSPO3, SEMA4G, SHC2, SPATA7, TIMM29, TNFRSF25, TRNP1, ZNF488

Column: 41537_2024_439_MOESM2_ESM.xlsx-Supplementary_Data_File_S8-Unnamed_996
Genes (27): ADCY5, ANP32A, BORCS7, C2CD5, CA10, CADM2, CNTNAP2, CRYAB, DNAAF2, ELP6, FKBP9, FLRT2, KIF21B, MDFI, MFSD2A, NRCAM, NRIP1, PNCK, PPP1R3F, PPP4R3A, SMIM13, SPTBN4, STARD5, THEM6, UQCC1, ZBTB16, ZSWIM8

Column: 41537_2024_439_MOESM2_ESM.xlsx-Supplementary_Data_File_S8-Unnamed_997
Genes (24): AMIGO1, CAMSAP2, CCN1, CYP27A1, DPYSL4, EIF5AL1, ENTPD3, FRS3, GLB1L, ID3, IQGAP1, KAT2A, LRATD2, MAPK11, MMP14, RAB11FIP1, RAC3, RBP2, RENBP, SLC9B2, SYNDIG1, THEM6, TRAPPC11, UBE2QL1

Column: 41537_2024_439_MOESM2_ESM.xlsx-Supplementary_Data_File_S8-Unnamed_998
Genes (25): ARHGAP23, ART4, ASB1, BMPR1A, C2CD4C, CCDC174, COA6, FRS3, GRK3, IGLON5, ITCH, LIME1, MED6, MKNK2, MRPL58, OPRD1, OTX1, PSMB8, PTPRD, RBFOX3, SH3RF3, TOMM70, WFDC2, WNT10B, ZBED8

Column: 41537_2024_439_MOESM2_ESM.xlsx-Supplementary_Data_File_S8-Unnamed_999
Genes (29): BCL6, CDO1, CHN1, CNIH2, COL5A3, EIF4EBP2, ELMOD1, FBXO41, FN3K, GPR6, GRAMD2B, ISLR, METTL8, NLGN4X, PPP1R9A, RPH3A, RSPH9, SCOC, SET, SH3BP4, SLC38A3, SOBP, SURF6, TMEM200C, TRAPPC11, TROAP, URI1, VPS50, ZFYVE16

Column: 41537_2024_439_MOESM2_ESM.xlsx-Supplementary_Data_File_S8-Unnamed_1001
Genes (24): APLN, CACNB3, CAD, CFAP126, CLEC3B, CNEP1R1, CTNNB1, DNALI1, DYNC1I1, FBXO41, LAMC1, LMO7, LRRC45, MLLT11, MRM2, PRTFDC1, SLC27A1, SLC4A4, SMURF2, SNURF, TBC1D4, TIMM29, UBAP1L, ZCCHC12

Column: 41537_2024_439_MOESM2_ESM.xlsx-Supplementary_Data_File_S8-Unnamed_1002
Genes (30): ADK, ANKRD13B, ARFGEF3, BRD3OS, CACNA1B, CDK11B, CGREF1, CRK, ELP6, GFOD1, GGCT, GPRASP2, INTS14, KCTD17, MICU2, NOMO1, NSD2, PRKCE, PXDC1, RBFOX2, RHEB, RTL10, SLC24A5, SLC35G2, SLC38A3, SLC4A3, SLC71A2, TPR, TSLIG3C, TSPAN15

Column: 41537_2024_439_MOESM2_ESM.xlsx-Supplementary_Data_File_S8-Unnamed_1003
Genes (26): ACKR1, AJM1, ASTN2, CA10, CAMSAP3, CELF4, CENATAC, CMBL, COX14, DNAJC15, FHL3, HLA-DRB1, LSM14A, LYPD1, MRPL52, MT1F, NXPH3, RALYL, SEMA3B, SH3GLB1, SLC25A15, TRIM46, UQCC1, USP27X, USP8, VSIR

Column: 41537_2024_439_MOESM2_ESM.xlsx-Supplementary_Data_File_S8-Unnamed_1004
Genes (24): CDK11B, CNEP1R1, DIPK1B, DPYSL4, ENKD1, FAM53B, FSTL1, JADE1, KCNK1, KLK6, MCAM, MGAT5B, NFKBIB, NME6, NOMO1, PCED1A, PLCD3, RGL1, RIPK2, RSPH9, RTN4, STAC2, TMOD3, TNIP1

Column: 41537_2024_439_MOESM2_ESM.xlsx-Supplementary_Data_File_S8-Unnamed_1005
Genes (29): ABI1, ACKR1, ADCY5, ADD2, ARFGEF3, ARL14EP, ARL17A, C2orf15, CDK1, CDS1, CFAP20, CHRNA5, GALNT16, GSTM5, INAFM2, KLHDC9, NDE1, NEO1, NRIP3, PCDHB15, PPP1R10, PRR7, PYGM, SIRT2, SLC71A2, SORL1, SYBU, TBCK, TRIQK

Column: 41537_2024_439_MOESM2_ESM.xlsx-Supplementary_Data_File_S8-Unnamed_1006
Genes (23): AMIGO1, ASB1, ATP8A1, CAMSAP2, CDKN1B, CHUK, FKBP10, FRZB, HIKESHI, ICE1, KIF21A, MRGBP, NDP, PRKCZ, RAB5A, RNASE11, SCUBE1, SH3BGR, STON2, SYT13, TIMM29, TMEM204, ZPR1

Column: 41537_2024_439_MOESM2_ESM.xlsx-Supplementary_Data_File_S8-Unnamed_1007
Genes (25): ADAM23, C2CD5, CCDC71L, CDS1, CRY1, DDX5, EPHA5, FAM13C, ME1, MRM2, MYL10, NECAB3, NOL3, PPP1R14A, PRRT2, PYM1, RAB7A, RHBDL1, SEMA3C, SPHK2, SRA1, TMEM268, TRAPPC11, VARS2, XXYLT1

Column: 41537_2024_439_MOESM2_ESM.xlsx-Supplementary_Data_File_S8-Unnamed_1009
Genes (27): ABCG2, AMOTL1, ARHGAP39, BRD3OS, CACNA1H, CACNG3, CFAP97, CREG1, CSNK1A1L, CSNK1D, CYRIA, EEIG1, EFS, FAM131B, GRIK5, IGFBP5, ME1, NUSAP1, PPP6R3, RAC3, SELENOI, SKA1, SLC35F6, TTLL6, UBALD2, VCL, VPS52

Column: 41537_2024_439_MOESM2_ESM.xlsx-Supplementary_Data_File_S8-Unnamed_1010
Genes (26): AMZ2, AXIN2, BRD3OS, CEP57L1, CHST2, COA7, DRAM2, FAM13C, GNG4, HDGFL2, HPF1, INKA1, KCTD1, MICAL1, MRM3, NCF1, RABL3, RASL10B, RIDA, SALL2, SCRG1, TSG101, TSSK2, UST, ZFHX4, ZNF248

Column: 41537_2024_439_MOESM2_ESM.xlsx-Supplementary_Data_File_S8-Unnamed_1011
Genes (26): AMER3, APBA1, DLG4, ETFRF1, FKBP7, FNDC10, GPR39, HENMT1, METTL25, MFAP4, MIEF2, NSG1, PLS3, POU3F3, PTEN, PTPN12, RAPGEF4, RGS2, RSPH1, RSRP1, S100A9, STOX2, TBC1D30, TEAD1, TEN1, TMEM250

Column: 41537_2024_439_MOESM2_ESM.xlsx-Supplementary_Data_File_S8-Unnamed_1013
Genes (32): ADGRA1, ALDH1B1, BOK, BRD3OS, C11orf87, C16orf89, C3, CBX4, CCDC174, CENPV, CFHR2, DCAF1, DCAF13, DIO2, EMC1, FAM234B, IGFBP3, IRAG1, LYSET, MRPL57, NIT2, PAGR1, PHLDB1, PIK3CD, PPP1R3F, RAB23, SRPRA, STK11, SYNPR, THEM6, TMEM255A, UQCC1

Column: 41537_2024_439_MOESM2_ESM.xlsx-Supplementary_Data_File_S8-Unnamed_1014
Genes (28): AKAP6, BRINP1, BRINP2, CBARP, CD248, FABP6, HES1, HSF4, KANSL3, MASP1, MCC, METAP2, METTL1, NTN4, OXLD1, PDE4A, PDZRN3, RBM11, SEMA7A, SNAP23, STS, TBC1D30, TCP11L2, TMEM145, WWC1, WWOX, ZBTB46, ZFPM2

Column: 41537_2024_439_MOESM2_ESM.xlsx-Supplementary_Data_File_S8-Unnamed_1015
Genes (30): ABHD17C, AGO4, BCHE, BRSK2, C1QL1, CHI3L1, COBL, COL11A1, CSDC2, EHD3, FSCN1, GNL3, HRH3, METRN, MOSMO, NPAS2, PACRG, PAXBP1, PHLDB1, PPFIA4, PPP2R3A, PTPRS, RBM7, RTL10, SFRP2, SORBS2, SPINDOC, UQCC1, ZNF248, ZNF75A

Column: 41537_2024_439_MOESM2_ESM.xlsx-Supplementary_Data_File_S8-Unnamed_1016
Genes (25): ARHGAP23, C4BPA, CASP3, CCDC3, CCNQ, CDC25B, CELF2, CEMP1, CISD1, DDTL, DNAJC12, DTNBP1, GAS1, IGSF21, KBTBD11, NDP, NTM, ODF2, PIAS4, PPP1R3E, PPP4R3A, SMIM8, TESPA1, TSLIG3C, ZBTB21

Column: 41537_2024_439_MOESM2_ESM.xlsx-Supplementary_Data_File_S8-Unnamed_1018
Genes (24): AJM1, ASS1, BCL10, CNEP1R1, GINS2, GNA12, GRIA1, GSKIP, HASPIN, HSPB6, INAFM1, MICAL2, MICALL2, MRM2, PPP1R16A, RASL10B, RBFOX3, RESF1, SELENOI, SH3PXD2B, THEMIS2, TP53RK, VAT1L, YPEL4

Column: 41537_2024_439_MOESM2_ESM.xlsx-Supplementary_Data_File_S8-Unnamed_1019
Genes (26): ARL4D, CA10, CDC25C, CHMP4B, COL6A2, DEPDC1, EDF1, GPR12, GUCY1A1, HNRNPCL1, HTR7, NCKIPSD, PLAGL1, POU6F1, PTPRF, RITA1, RSPH9, SELENOS, SEMA4A, SLC71A1, SLC71A2, TLNRD1, TSLIG3C, TUB, USP27X, ZCCHC7

Column: 41537_2024_439_MOESM2_ESM.xlsx-Supplementary_Data_File_S8-Unnamed_1020
Genes (30): ABRAXAS2, AJM1, ARPP21, CDH2, CELF4, CYP26A1, DGAT1, DOK6, FAM13C, FAT4, HAUS1, HIKESHI, HLA-DRB1, IQGAP3, KANSL3, KCNN1, KIAA0408, KNSTRN, LYSET, NID1, OXLD1, P3H4, PALD1, PTBP3, RAB11FIP4, SETD7, SLC24A5, TBC1D21, TNNT1, TRIM29

Column: 41537_2024_439_MOESM2_ESM.xlsx-Supplementary_Data_File_S8-Unnamed_1021
Genes (22): BBOX1, C2orf15, CBX3, CCDC92, DHRS11, DTNB, ELOVL6, FAM217B, HDGFL2, IQSEC2, LHFPL3, MDC1, MESP2, MOSMO, MPST, MUSTN1, MYO6, SCRT1, STXBP3, TMEM35B, UQCC1, UTP14C

Column: 41537_2024_439_MOESM2_ESM.xlsx-Supplementary_Data_File_S8-Unnamed_1022
Genes (23): AADAT, AKT3, APCDD1, C1QL1, CACNA2D1, COBL, COPS6, DNAJC15, EGFL8, FAM133A, HSD17B14, KIF3A, LTF, PCDHB15, PDE1B, PLGRKT, PTPRM, RPH3A, SEMA3A, SET, STK39, STXBP5L, UGT1A10

Column: 41537_2024_439_MOESM2_ESM.xlsx-Supplementary_Data_File_S8-Unnamed_1024
Genes (31): ACER3, CENPV, CLDN10, CYCS, ECHDC2, EMC1, EMC9, FGF11, GCA, GLRB, GPR27, HNRNPU, KNOP1, KRT85, LNX1, MGAT5B, NSD3, OLFML3, PLXNA4, PRXL2B, PTGIS, RARA, RBBP4, SLC24A3, SNORC, SRA1, TLR2, TRIM32, UNC13C, VIP, ZSWIM5

Column: 41537_2024_439_MOESM2_ESM.xlsx-Supplementary_Data_File_S8-Unnamed_1025
Genes (31): ACTL6B, ADGRA1, CBARP, CISD1, CLCN6, CNEP1R1, DXO, ERBB3, ETNK2, GTPBP8, ID2, KCNC4, KCNK2, LIMD2, LRCH2, MAP1LC3B2, MDK, NIFK, NINL, NMNAT2, PUDP, PUM3, RASL10B, REC8, SERBP1, SLC60A1, STAC2, TGM2, THBS4, TLR4, UNCX

Column: 41537_2024_439_MOESM2_ESM.xlsx-Supplementary_Data_File_S8-Unnamed_1026
Genes (28): BMPR2, CLDN10, COBL, CRACDL, HMGB1, LPIN2, MICAL1, MIEF2, MT1HL1, MXD1, NDUFAF7, NEBL, NUDT1, PANX2, PLXNB1, PPP1R3C, PRMT8, PRSS12, PTPN13, RAB34, RHOXF2, SCOC, SDE2, TCF20, TNK2, TOMM70, VWF, ZWINT

Column: 41537_2024_439_MOESM2_ESM.xlsx-Supplementary_Data_File_S8-Unnamed_1027
Genes (24): ATAT1, ATOSA, CA12, CDK1, DCN, DNAJC15, DNAJC19, MAP3K12, MAPK6, NFKBIB, PITPNM2, PRKCZ, PRKD1, PTPRF, PTPRU, RIPK1, RNF138, SCN9A, SLC71A2, SPINK6, TJP1, TMOD1, TRIM9, UBAP1L

Column: 41537_2024_439_MOESM2_ESM.xlsx-Supplementary_Data_File_S8-Unnamed_1028
Genes (31): ARL14EP, ATP5MGL, BTBD8, CASKIN2, CATSPERG, CENPS-CORT, DNAAF2, DOK4, ELAPOR2, FAXDC2, FGF11, GCN1, GNA13, HK2, INTS6L, KHK, KLHDC8A, MMP17, NT5DC3, PFDN4, PGBD5, PSMD2, SELENOO, SEMA3B, SGCE, SPART, SURF6, TMEM255A, TSPY1, UROS, VWF

Column: 41537_2024_439_MOESM2_ESM.xlsx-Supplementary_Data_File_S8-Unnamed_1029
Genes (28): ADCY5, BRIX1, CARNS1, CNEP1R1, COL16A1, CORO6, CYP27A1, DESI2, ELP5, FAAP100, FBLL1, IFNA16, IFT22, ISYNA1, LIMCH1, LNP1, NECTIN3, NUAK2, PCSK9, PDGFRL, PDLIM5, PSMB8, RWDD2B, SDCBP2, SKIC2, SPRY1, TRO, ZSWIM6

Column: 41537_2024_439_MOESM2_ESM.xlsx-Supplementary_Data_File_S8-Unnamed_1030
Genes (28): ASPA, BICDL1, CLCN4, CNEP1R1, CYP20A1, DCN, EMC1, ENSA, FAM171A1, GABRG1, GALNT18, GNAI3, GRIN1, GRP, HMGA2, LSM2, LYSET, MACIR, ME1, NAGPA, PAM, RHOXF2, SRSF3, TNFRSF1B, TPM2, TSPAN6, VSIR, WNK3

Column: 41537_2024_439_MOESM2_ESM.xlsx-Supplementary_Data_File_S8-Unnamed_1031
Genes (24): ANKRD45, ARID1B, ATP8A2, DNM3, DTX1, FAM13C, FANCA, HSPB6, JCAD, KCNB1, LLGL1, LNP1, MICOS10, MYO1B, NPM1, NR1D1, NTN4, PALM2AKAP2, RIMS1, SHISA7, TDP2, TM6SF1, TPM2, VWA5B2

Column: 41537_2024_439_MOESM2_ESM.xlsx-Supplementary_Data_File_S8-Unnamed_1032
Genes (23): ARPC5L, BCAS2, CAMK1D, CDH5, CHD5, CHKB, COPB2, CRACDL, ELAVL2, FKBP9, GPR17, HMGA2, KCNC4, KNDC1, LHFPL6, ME1, MICALL2, NMRK1, PANK1, PIP4P1, SPRR2F, THAP1, TSKU

Column: 41537_2024_439_MOESM2_ESM.xlsx-Supplementary_Data_File_S8-Unnamed_1033
Genes (30): ACSL6, ADGRG1, ANOS1, ARFGEF3, ARHGAP20, ASB1, BARD1, BORCS7, CACNB3, COL9A2, DEGS2, EFNA3, EIF3E, FGF13, GDA, GPR4, KLHL14, LYSMD2, MAOA, MSRB1, NXF1, NXPE3, PCNX3, PPP1R3F, PPP2R3A, PTPRF, SLC25A15, TMEM200B, TRIQK, UPP1

Column: 41537_2024_439_MOESM2_ESM.xlsx-Supplementary_Data_File_S8-Unnamed_1034
Genes (24): AMIGO1, CASKIN2, CAVIN2, COX7A1, DDX6, DXO, EIF5AL1, EMC6, GLIS2, LDB2, MAL2, MEP1B, NEO1, NEU1, NRIP3, NTRK2, PDE4A, PEBP1, SLC25A24, SMARCA1, SOWAHC, SPIRE2, WFDC1, XXYLT1

Column: 41537_2024_439_MOESM2_ESM.xlsx-Supplementary_Data_File_S8-Unnamed_1036
Genes (24): ACTN2, ACYP1, ADAM9, AKTIP, ANKRD13B, CAMSAP2, CCDC71L, FSCN3, GFOD1, GLIS2, HYPK, KCNIP4, LAMC1, LZTS1, MAL2, MAST2, MED28, MIEF2, MMD, PPP1R10, PRXL2B, REC8, SPOCK3, TMA16

Column: 41537_2024_439_MOESM2_ESM.xlsx-Supplementary_Data_File_S8-Unnamed_1037
Genes (32): AP3B2, ARMCX2, BMP7, CCNA2, CFAP44, CNEP1R1, COL6A2, DGLUCY, FGF11, FRRS1L, FUCA1, GGA1, GPSM1, HYPK, IFT22, KLF5, KLLN, KNDC1, LDLRAD4, MRPL42, NEFL, NOMO1, PARM1, RAD51, SBDS, SEMA3F, SPRN, TEN1, TMEM144, TMEM35A, WASHC5, WFDC1

Column: 41537_2024_439_MOESM2_ESM.xlsx-Supplementary_Data_File_S8-Unnamed_1038
Genes (27): AMIGO1, ANKRD24, ATP5MC3, CA9, CENATAC, CERS4, CORO6, EIF2S1, FA2H, GSTO1, GUCY1A2, HDGFL2, IRAG1, MAPK10, MOGAT3, PAX1, PPP1CC, PRKCB, SDK1, SEMA4G, TEN1, TLN2, TRAPPC11, TRIM27, UTP11, VWF, ZNF385A

Column: 41537_2024_439_MOESM2_ESM.xlsx-Supplementary_Data_File_S8-Unnamed_1039
Genes (30): ADCY2, ANAPC15, BRSK2, CAMSAP3, CDIN1, CXCR4, CYP27A1, DEGS2, DHRS11, GOLGA8B, GRIK5, GTF2A2, MYO1B, MYO6, NIFK, NUSAP1, PHC2, PNMA2, PPAT, PPP1R3E, PPP2CA, RBP1, RSRP1, SDC1, SLC8A1, SOD1, TMEM35A, TNFRSF25, ZSCAN9, ZSWIM9

Column: 41537_2024_439_MOESM2_ESM.xlsx-Supplementary_Data_File_S8-Unnamed_1040
Genes (30): BEST1, CACNB1, CCL17, CCN1, CNEP1R1, DAPK1, DEPP1, EIF2B2, FAM222B, HDGFL2, HTRA2, KRTAP10-7, LMO1, LRCH2, MSRB2, NEU1, NHSL3, PCNX3, PLCH2, PRKCG, PRSS12, RAD21, RIMS2, RPS4Y2, S100A16, SCN2A, SLC52A2, STUM, TPM2, TTC1

Column: 41537_2024_439_MOESM2_ESM.xlsx-Supplementary_Data_File_S8-Unnamed_1041
Genes (27): ANO8, ARHGAP44, CCDC184, CCL22, CCP110, CEBPZ, EBF4, FAM234B, FOXH1, GABRA5, GSTM3, H3C2, KDM5D, MECOM, MPST, NEO1, NEXMIF, NME7, PARD3, RAB9B, RAPGEF3, RAPGEFL1, RETSAT, RHNO1, SOX9, TSPAN11, VSIR

Column: 41537_2024_439_MOESM2_ESM.xlsx-Supplementary_Data_File_S8-Unnamed_1042
Genes (28): ACKR1, BAG2, CABP1, CACNA1H, COL26A1, DNTTIP2, DRAM1, EIF5AL1, EPHB3, FKBP9, FOLH1, FOXP2, GPC1, GUCY1A2, HIGD1B, IGLON5, INAFM2, IRS1, NADK2, PARD6A, PIDD1, PSMB8, SEC14L2, SORL1, SUCO, VWF, ZNF853, ZPR1

Column: 41537_2024_439_MOESM2_ESM.xlsx-Supplementary_Data_File_S8-Unnamed_1043
Genes (29): AXIN2, BHLHE41, CBARP, CWC22, DNAJB4, ENTPD3, FAM111B, FAM171A1, GJD2, HEY1, HPGD, IKZF1, IQSEC3, LAMB2, LIME1, MAOB, NECTIN1, NLGN4X, NR2E1, NRP1, PRR7, PTPRU, RNF123, RTKN2, SELENOO, SLC4A4, YPEL1, ZNF724, ZZZ3

Column: 41537_2024_439_MOESM2_ESM.xlsx-Supplementary_Data_File_S8-Unnamed_1044
Genes (29): AUP1, CATIP, CAVIN2, CCDC71L, CDC20, CENPV, CEP170B, EFNA1, FAM13C, GABRG1, GREM2, LAMB2, LONRF2, MPP2, NDP, OR5M1, PPP1R1A, REPS2, RIOK2, RSRP1, S100A9, SCN2A, SELENOS, SEMA4G, SH3RF3, SYT1, TLCD5, TLK1, USP2

Column: 41537_2024_439_MOESM2_ESM.xlsx-Supplementary_Data_File_S8-Unnamed_1045
Genes (23): ARFGEF3, CACNA1E, CDC20, CEP164, CLDN9, FAM163B, GAREM2, GARIN5A, ISYNA1, ITGB5, LCNL1, MTREX, NSF, PARD6A, PDLIM3, PMEPA1, PPL, SP8, TMOD1, TOM1L1, TRAPPC11, TUBB, ZDHHC22

Column: 41537_2024_439_MOESM2_ESM.xlsx-Supplementary_Data_File_S8-Unnamed_1046
Genes (26): COBL, CREM, DCAF1, DPYSL5, FRS3, GIMAP6, GOLGA8A, HAPLN2, ITPKA, KHK, KIAA1549L, LDAF1, LIX1, MFAP1, MIEF1, PAGR1, PRKD1, SCN2B, SH3GL3, SLC38A3, SPAST, SPSB4, TESC, TP73, TRIM9, ZSWIM7

Column: 41537_2024_439_MOESM2_ESM.xlsx-Supplementary_Data_File_S8-Unnamed_1047
Genes (28): A2M, ARMCX2, CDCA2, CDH5, CENPV, CNEP1R1, COL3A1, DGLUCY, FABP7, FERMT2, GOLGA8A, GSTM3, HSPA2, IFNAR2, KCNAB2, LNPK, MYPOP, NOMO1, NTPCR, OCIAD2, PRC1, SAMTOR, SGPP2, SLC35F2, SLC9B2, SYBU, SYNM, TARS1

Column: 41537_2024_439_MOESM2_ESM.xlsx-Supplementary_Data_File_S8-Unnamed_1048
Genes (25): ALCAM, ARVCF, CD200, CHAC2, DNAJC12, GRP, HR, IFT22, KIF3A, LZTS1, NECTIN2, NEUROD6, NOL3, PABPC1, PEX19, PPM1J, PPP1R13B, PRELID3B, PYCR1, SIRT7, SRGAP1, TERF1, TNR, TUB, UTP14A

Column: 41537_2024_439_MOESM2_ESM.xlsx-Supplementary_Data_File_S8-Unnamed_1049
Genes (26): BBOX1, CDH24, COA4, EEF1AKMT2, FAM222A, FOXO6, GAD2, GOLGA8A, HELLS, HMCES, KLF15, LDAF1, LPIN2, NEBL, NOL3, NSMAF, PAXX, PGBD5, PLA2G4A, PRDX3, RSPH9, SETSIP, TRIM47, TRIQK, UTP23, ZBED8

Column: 41537_2024_439_MOESM2_ESM.xlsx-Supplementary_Data_File_S8-Unnamed_1050
Genes (29): ARHGAP20, ASS1, AXIN2, BHLHE41, CENATAC, CEP126, CHRD, CHST10, DCAF1, DIPK1C, DYNC1I2, EMC1, ENC1, FAM222A, FAM234A, GLI3, HAGHL, NPM2, NT5C3A, PKMYT1, PKNOX2, PSMD8, SAMTOR, SLF2, SNX3, TLNRD1, TSPAN18, WASHC3, ZBED8L

Column: 41537_2024_439_MOESM2_ESM.xlsx-Supplementary_Data_File_S8-Unnamed_1051
Genes (29): ACBD4, ADCY6, BGN, CAMSAP2, COXFA4L2, DCLK1, DIP2C, ENOX1, HDGFL2, IDNK, IRAK1, IVNS1ABP, JARID2, LACRT, LIME1, MINDY2, MRM3, MTERF4, PCNX4, PLPPR4, POMGNT2, PYM1, SCN2B, SELENOS, SOX3, SRD5A1, TESC, TGM2, VPS35L

Column: 41537_2024_439_MOESM2_ESM.xlsx-Supplementary_Data_File_S8-Unnamed_1052
Genes (24): ADCY5, AJM1, APBB3, ATP5MGL, C2orf15, CEP19, COXFA4L2, DGAT1, DLGAP3, DYNLRB2, ELOC, FSTL1, LRATD1, MRNIP, MYRF, NFATC2, PDK3, PRR18, RPP21, SPEG, SRA1, SRCIN1, TMEM131L, ZEB1

Column: 41537_2024_439_MOESM2_ESM.xlsx-Supplementary_Data_File_S8-Unnamed_1053
Genes (28): ABHD16A, AHSP, AMOTL1, ARNT2, ARRDC3, C2CD5, CBS, CCT3, DBNDD1, DTNB, ERBB3, EXTL1, FLRT3, GATB, HSP90AB1, INTS11, ITIH2, JAM2, KIF21B, MED6, MSI1, NEBL, ODF4, PDLIM3, SCUBE1, UBE2QL1, USP27X, ZNF821

Column: 41537_2024_439_MOESM2_ESM.xlsx-Supplementary_Data_File_S8-Unnamed_1054
Genes (24): ADAMTS3, ARHGAP39, CAMSAP2, EIF3E, GATB, GLCCI1, KCTD1, KRT10, LSMEM2, MCUR1, MYRF, NCAPH2, NSD2, PLEKHO1, PPP1R26, PPP4R3A, PRAG1, RIDA, ROM1, RPL7, SQSTM1, SYNGAP1, TRIQK, WFDC1

Column: 41537_2024_439_MOESM2_ESM.xlsx-Supplementary_Data_File_S8-Unnamed_1055
Genes (28): AXIN2, BCAM, CAPS, CCDC3, CDT1, DGLUCY, DLG2, GARIN5A, GPSM1, GTF2A2, HNRNPC, LMO7, LRP8, MAP3K12, NEBL, PACC1, PIK3CD, PLAAT1, RGCC, ROBO1, SOX10, SURF6, TNFRSF6B, TPD52L1, TRAF6, TRIM32, ZNF8, ZNF853

Column: 41537_2024_439_MOESM2_ESM.xlsx-Supplementary_Data_File_S8-Unnamed_1056
Genes (25): ACACA, AJUBA, ANO8, BLOC1S5, BRINP3, EIF2S3, ENO3, FADD, FUCA1, GRAMD1B, HLA-DRB1, KLHDC9, MYH14, NLGN4X, PKD1, PLAT, PLEKHH1, PLPBP, PXDC1, STARD5, TMEM267, TTC9B, TUBG1, TYRO3, ZNF25

Column: 41537_2024_439_MOESM2_ESM.xlsx-Supplementary_Data_File_S8-Unnamed_1057
Genes (22): AP2A2, ATRAID, C1R, CAMSAP2, CDC25B, CLCN4, DIPK1B, EIF4B, HSF4, MIEF2, NUDT12, NYAP1, P3H3, PAG1, PCDHB15, PCP4, PXYLP1, SLC5A2, SPOCK1, TMEM268, VPS35L, VSIR

Column: 41537_2024_439_MOESM2_ESM.xlsx-Supplementary_Data_File_S8-Unnamed_1058
Genes (29): APP, CEP135, CNEP1R1, DMAC1, EFCAB14, ENTREP3, FBLN1, FUCA1, GABRB2, HACD2, HIP1, INAFM2, MAP3K12, NAXE, NIFK, OLFM1, PAGR1, POLR3F, PPP1R10, PRELID3A, RAMACL, RGS5, RHOXF2, RIDA, SLC7A10, SOX18, TENM4, TLN2, TM6SF1
